Paper: PMC2891328
Source: Rummagene, which extracts columns of genes from supplementary tables. Genes are given as human symbols even where the study used another organism, and not in the table's order.

Column: v1.xml-Table_2-Enterez_GeneID
Genes (20): AMY2B ANPEP CEL CELA2A CELA3B CLPS CPA1 CPA2 CTRB1 CTRC CTRL KLK1 PLA2G1B PNLIP PNLIPRP1 PRSS1 PRSS2 PRSS3 SERPINA1 SERPINA3
